Paper: PMC6536517
Gene lists read by software from the paper's tables and supplementary files (Rummagene). Names were converted to human gene symbols, whatever the organism studied; row order is not kept.

Column: 41598_2019_44261_MOESM2_ESM.xlsx-Table_S1-Unnamed_0
Caption: expression of many of these as well as of IKBKB and IKBKE (Supplementary Fig. **S1**)  Supplementary Table S1
Genes (113): AIM2, ANTXR1, ANTXR2, ATG12, ATG16L1, ATG5, BCL2, BIRC2, BIRC3, BRCC3, CARD16, CARD6, CARD8, CARD9, CASP1, CASP4, CASP5, CASP8, CCL2, CCL5, CHUK, CTSB, CXCL1, CXCL3, CYBA, CYBB, DEFA1B, DHX33, DNM1L, FADD, GABARAPL1, GBP1, GBP2, GBP3, GBP4, GBP5, GBP7, GSDMD, HSP90AA1, HSP90AB1, IFI16, IFNAR2, IKBKB, IKBKE, IL18, IL1B, IL6, IRAK4, IRF3, IRF7, ITPR1, ITPR2, JAK1, JUN, MAPK1, MAPK10, MAPK11, MAPK12, MAPK13, MAPK14, MAPK3, MAPK8, MAPK9, MAVS, MEFV, MFN1, MFN2, MYD88, NAIP, NAMPT, NEK7, NFKB1, NLRC4, NLRP1, NLRP12, NLRX1, NOD1, NOD2, OAS1, OAS2, OAS3, P2RX7, PLCB1, PLCB3, PLCB4, PRKCD, PSTPIP1, PYCARD, PYDC1, RBCK1, RELA, RHOA, RIPK1, RIPK2, RIPK3, STAT1, STAT2, STING1, TAB1, TAB3, TANK, TNFAIP3, TP53BP1, TRAF3, TRAF5, TRIP6, TRPV2, TXN, TXNIP, VDAC1, VDAC2, VDAC3, XIAP

Column: 41598_2019_44261_MOESM4_ESM.xlsx-Table_S3-Genes
Caption: IL1B, and IL18, which clustered in group 2 (Fig. 4d, Supplementary Tables S2 and **S3**)  Supplementary Table S3
Genes (64): ANTXR2, BIRC3, CARD16, CARD6, CARD8, CARD9, CASP1, CASP4, CASP5, CASP8, CCL2, CCL5, CTSB, CXCL1, CXCL2, CXCL3, CYBA, CYBB, GBP1, GBP2, GBP3, GBP4, GBP5, GSDMD, IFI16, IKBKE, IL18, IL1B, IL6, IRF7, IRF9, ITPR2, JUN, MAPK11, MEFV, MYD88, NAIP, NAMPT, NFKB1, NLRC4, NLRP1, NLRP12, NLRP3, NLRP6, NOD1, NOD2, OAS1, OAS2, OAS3, PLCB1, PLCB2, PRKCD, PYCARD, PYDC1, RIPK3, STAT1, STING1, TAB2, TLR4, TNF, TNFAIP3, TRIP6, TRPM2, TRPV2
